Paper: PMC5759268 (part 1 of 2)
Source: Rummagene, which extracts columns of genes from supplementary tables. Genes are given as human symbols even where the study used another organism, and not in the table's order.

Column: 13059_2017_1374_MOESM2_ESM.xlsx-Table_S1-GS1_Symbol
Caption: Clearly, h**2**  Supplementary tables. (XLSX 808 kb)
Genes (481): ABCC11, ABCC5, ACADM, ACAT2, ACBD5, ACTL10, ACTL9, ACVR1C, ADAMTS17, ADNP2, AIFM2, AIRIM, AKR1C1, AKR1C2, AKR7L, ALG1L2, ALLC, ALPG, AMDHD2, AMPD3, ANKDD1B, ANKMY1, ANKRD30A, ANKRD30B, ANKRD33, APOBEC4, APOL6, AQP11, AQP12B, ARHGAP45, ARL14EP, ARL4A, ARRDC2, ATF7IP, ATG5, ATP2B2, ATP5F1B, ATP6V0D2, ATP9A, AURKC, B3GNT3, BARHL2, BCAS4, BCL11A, BOD1L2, BOLL, BPIFA2, BTG2, BTNL2, C1QTNF9, C1orf141, C1orf35, C1orf52, C2orf69, C5orf58, C5orf63, C8orf82, CABLES1, CASP9, CBR1, CCDC144A, CCDC152, CCDC172, CCDC66, CCL3, CCNYL1, CCR8, CCS, CCZ1, CD177, CD180, CD1A, CD8A, CERS3, CES1, CFAP251, CHORDC1, CHP2, CHRNE, CHSY1, CIDEB, CILP2, CIZ1, CLDN3, CNDP2, CNKSR1, COL1A1, COLEC11, COLQ, COPG2, COPS9, COQ3, COX10, COX19, COX7A2, CPLX2, CR1, CRB2, CRYZ, CYB5R3, CYP2E1, CYP4F11, CYREN, CYSRT1, DAXX, DAZL, DCAKD, DDAH2, DDX43, DECR2, DEF8, DENND2B, DIDO1, DNAJC15, DNAJC17, DNLZ, DOK7, DPPA5, DRC7, DRD4, DSG1, DUSP22, DYNC1LI1, ECHDC3, EFCAB12, EFCAB13, EFHB, EIF4E3, ELMOD1, ELOA2, EMC4, ENOSF1, EOMES, EPS8L1, ESD, ESYT3, ETV5, EXOC1, EXOC3, EXOSC9, EYA3, FABP3, FAM8A1, FANCD2OS, FBLN7, FBXO47, FERMT1, FEZ2, FGFRL1, FLG2, FOXO6, FOXR1, FXYD6, GAB4, GABRB3, GALNT18, GALNT6, GALR1, GAPDHS, GCSAML, GET4, GGN, GJA1, GLUD1, GLYATL2, GNAI1, GNAS, GOLPH3L, GPATCH2L, GPR146, GPR35, GRIFIN, GRIN3A, GSDMD, GSTM5, GTF2A1L, HAPLN1, HCK, HEXIM1, HFE, HLA-DMA, HLA-DPA1, HLA-DQB1, HLA-DQB2, HLA-DRB1, HLA-DRB5, HLA-F, HOPX, HOXB6, HS3ST2, HSPA6, HTATIP2, HUS1, HYAL1, IFNGR2, IGSF10, IL18R1, IL4I1, IMMT, INTS7, IZUMO2, KASH5, KCNE1, KHDC3L, KIAA0319, KLC1, KLF1, KLHL35, KLK8, KNDC1, KNTC1, KRT27, KRTAP19-3, KRTAP2-3, LANCL2, LASP1, LBX2, LCE1C, LCLAT1, LDHAL6A, LDHC, LDHD, LEPROT, LHX3, LHX8, LIPT1, LOXL3, LPIN1, LTB4R, LY6G5C, LY6K, LYRM2, LYZL1, MACROH2A2, MAD1L1, MADCAM1, MCF2L2, MCTS2, MEIKIN, MELTF, METAP2, METTL21C, MICAL2, MIER1, MIMS1, MLPH, MOBP, MPND, MRGPRX3, MRI1, MRNIP, MRPL15, MRPL28, MRPL41, MRPS18A, MSX1, MTNR1B, MTOR, MUCL1, MYCBPAP, MYL5, NAA15, NAP1L5, NAPRT, NBPF1, NCAM1, NDNF, NDUFA6, NDUFAF1, NEDD4L, NLRP2, NMB, NMUR1, NOL10, NOX5, NSA2, NSMF, NUBP1, NUDT12, NUDT9, NUP210L, NUP58, OBI1, OPN5, OR10C1, OR12D2, OR2L13, OR2T10, OR2T11, OR4A15, OR4K14, OR51A2, ORMDL3, OSBP2, OVOL1, OXGR1, P2RY11, PABPC3, PAX8, PCDHA2, PCDHA4, PCDHA5, PCDHA8, PCDHA9, PCDHB11, PCDHB3, PCDHGA11, PCDHGA4, PCDHGB3, PCDHGB7, PCYOX1, PDE6B, PEAK3, PF4, PGAM2, PGLYRP1, PIWIL1, PIWIL2, PKP3, PLCH2, PLEC, PLEKHG6, PLK5, PLPP2, PM20D1, PMF1-BGLAP, PON1, POTEF, PPP1R15A, PPP4R2, PRB2, PRDM7, PRDM9, PRDX3, PRELID3B, PRG2, PRH2, PRIMPOL, PRKG2, PRR15, PRR23C, PRR23E, PRSS21, PRSS23, PRSS41, PRSS50, PSCA, PTCHD3, PTGFR, PWP1, RAB19, RAB1B, RAET1G, RANBP17, RASGEF1B, RBM46, RDH13, RFPL2, RGMB, RGPD8, RIMS1, RMI2, RNF215, RSRC2, RTKN, S100A13, S100A14, SCARB1, SELENOK, SERPINB9, SERPINE2, SETDB1, SH3BP1, SHCBP1L, SHMT2, SKIC3, SLC13A4, SLC16A8, SLC25A17, SLC25A34, SLC25A44, SLC2A5, SLC35E2B, SLC35F3, SLC37A2, SLC39A4, SLC43A2, SLC6A1, SLC9A1, SLFN12, SMC1B, SMTNL2, SMYD3, SNRNP27, SNTB1, SNX1, SNX18, SOWAHB, SPATA31C1, SPATC1L, SPMAP1, SPRR2F, SRD5A2, SRPRB, SSTR5, STC1, STRADA, SUN1, SYCP2L, TAAR5, TACR3, TAS1R3, TBC1D4, TBCD, TC2N, TDG, TDRD12, TEKT4, TEX2, THRSP, TIMM13, TIMM8B, TLR1, TLR2, TMED3, TMEM14C, TMEM151B, TMEM201, TMEM63C, TNFRSF6B, TOR4A, TPM1, TRIM14, TRIM21, TRIM31, TRIM61, TSTD1, TTC23, TUBB8, TUBGCP2, TUBGCP5, TYRO3, UBL5, UHMK1, UNCX, UPF2, UQCC1, USP6, VAMP2, VWDE, WBP2NL, WDR45B, WDR97, WDSUB1, WFDC3, YBX2, ZBTB16, ZDHHC13, ZDHHC4, ZFP37, ZFR2, ZNF117, ZNF234, ZNF266, ZNF331, ZNF33A, ZNF33B, ZNF419, ZNF468, ZNF492, ZNF561, ZNF665, ZNF681, ZNF696, ZNF714, ZNF718, ZNF772, ZNF773, ZNF813, ZNF816-ZNF321P, ZSWIM9

Column: 13059_2017_1374_MOESM2_ESM.xlsx-Table_S1-GS2_Symbol
Caption: Clearly, h**2**  Supplementary tables. (XLSX 808 kb)
Genes (55): AKIP1, AMH, ARSK, C17orf107, CASP3, CCDC87, CDCA8, CIAO2A, CIDEB, CTBP1, DNAI4, DNAJC16, DNTTIP1, DOK1, DTL, DUSP28, FOXD2, FXYD6-FXYD2, GFM2, GNAS, HLA-B, HYAL3, ICMT, JRK, KNTC1, LEPR, LHB, LIG1, LRRC28, LTB4R, NDUFC1, OR2C3, PAXBP1, PMF1, PNPLA7, PSMD5, RGPD5, RIBC2, RNF224, RNMT, RSRC2, S100A1, SDHD, SEPSECS, SH2D4B, SHLD2, SLC4A8, SPESP1, STEAP2, STMN1, TSGA10, TYW3, ZFYVE19, ZNF511, ZNF816

Column: 13059_2017_1374_MOESM2_ESM.xlsx-Table_S1-GE1_Symbol
Caption: Clearly, h**2**  Supplementary tables. (XLSX 808 kb)
Genes (214): ABCA7, ACBD4, ACSM6, ACTL10, ACTL9, ADGRA3, AKR1E2, ALPG, AMZ1, ARHGAP39, ARPC4-TTLL3, ASIP, ATP11A, ATP6V0C, B3GNT6, BAIAP2L2, BEND7, BICD2, BRI3, BTG2, C17orf107, CACFD1, CADM4, CARD9, CCDC47, CCDC86, CCKBR, CCL3, CCNP, CCR8, CDC42BPA, CDK11B, CELF5, CEP170B, CERS5, CLBA1, CLDN3, CLIC1, CNNM2, CORO2A, COX19, CPTP, CREG1, CREM, CYSRT1, DEF8, DGAT1, DLL3, DNHD1, DPP6, DPP7, DPPA5, DRD4, DUSP3, EEF1D, EGFR, ELOA2, EOMES, ERV3-1, FAAP20, FAHD1, FAM180A, FN3K, FOXD4L1, FRG2B, GGN, GRIK4, HFE, HLA-DRB1, HORMAD1, HSPA6, HYAL1, KCNA6, KHDC3L, KIF26A, KLC2, KLF1, KLK15, KLK9, KRTAP19-3, KRTAP2-3, LACTBL1, LBX2, LCE1C, LDHD, LHFPL2, LMNB2, LRRC27, LTB4R2, MAF1, MAN2B1, MBD4, MCTS2, MED12L, MED16, MMP17, MOBP, MRM3, MRPL41, MRPL55, MSLN, MTLN, MUC5B, MYL5, NAP1L5, NAPSA, NCLN, NKAPD1, NLRP14, NMB, NME4, NPDC1, NXPH4, OCSTAMP, OR12D2, OR2C3, OR2T10, OR2T11, OR4A15, OR4K14, OR51A2, OTOS, P2RY11, PABPC3, PANX2, PARD6G, PCDHA2, PCDHA5, PCDHA8, PCDHB11, PCDHB3, PCDHGA10, PCDHGA4, PCDHGB3, PCDHGB7, PDE11A, PDPK1, PDZD7, PENK, PF4, PGAM2, PGAP6, PI16, PIGQ, PLD4, PLEKHM2, PLOD2, PLPPR3, PNPLA7, PPAN, PPP1R11, PRDM15, PRR23C, PRR36, PSMB9, PSMD9, PSMG3, PTPN12, R3HCC1L, REXO1, RGS14, RIMS4, RSPH10B, RTEL1, S100A13, SCNN1D, SDS, SIGLECL1, SIM2, SIT1, SLC25A44, SLC39A4, SLC39A9, SLC49A3, SLC6A12, SLC9D1, SLFN13, SMN1, SNAI3, SPATA13, SPATC1L, SPIB, SPRR2F, ST13, SUPT5H, TAAR5, TAP2, TEKT4, TH, THBS4, TM9SF2, TMEM132D, TOR4A, TP53I13, TP63, TPM3, TSGA13, TSTD1, TUBB8, UBAP2L, UBL5, UBR7, UGT2B15, VPS37B, VWA1, VWA7, WDR86, XKR5, YBEY, YJEFN3, YJU2B, YWHAG, ZNF165, ZSWIM9

Column: 13059_2017_1374_MOESM2_ESM.xlsx-Table_S1-GE2_Symbol
Caption: Clearly, h**2**  Supplementary tables. (XLSX 808 kb)
Genes (41): ACAP3, AMH, ARFRP1, BAIAP2L1, CFD, COQ8A, DNLZ, DPH7, EGFL7, EIF3G, FBRSL1, GIT1, HIP1R, HLA-B, HLCS, HOXB7, HSF1, KCNK15, LOXL4, MAN1B1, MMP23B, MRPL28, MYL5, NAPRT, NOP9, PCDHA4, PPAN-P2RY11, PSMD8, PTBP1, PTGDR2, RBAK-RBAKDN, RNF39, RSPH10B2, SAPCD1, SLC2A6, SLC49A3, SMN2, TIMM8B, TMPRSS9, TTLL3, USF1

Column: 13059_2017_1374_MOESM2_ESM.xlsx-Table_S1-GE3_Symbol
Caption: Clearly, h**2**  Supplementary tables. (XLSX 808 kb)
Genes (9): AGPAT2, C17orf100, CCZ1B, EIF3G, JSRP1, MMP23B, P2RY11, RBAK, RPUSD3

Column: 13059_2017_1374_MOESM2_ESM.xlsx-Table_S1-Bin_Intragenic_to_Genes
Caption: Clearly, h**2**  Supplementary tables. (XLSX 808 kb)
Genes (607): A4GALT, AARS2, ABCA13, ABCA7, ABCC5, ABR, ACTL9, ACTN3, ACVR1C, ADAMTS12, ADAMTS16, ADAMTS17, ADAMTS2, ADAMTS9, ADAP1, ADARB2, ADCY9, ADGRA3, ADGRB1, ADGRB3, ADGRD1, ADGRG7, ADGRL3, AFAP1, AGAP1, AGBL4, AGO2, AGPAT4, AHRR, AKAP13, AKAP7, AKR1C2, ALDH1A2, ALG1L2, ALPG, AMH, AMOTL1, AMPD3, ANKDD1B, ANKMY1, ANKRD2, ANKRD33, ANO1, AP2A2, APC2, ARHGAP39, ARHGAP45, ARHGEF10, ARHGEF10L, ARID1B, ARRDC2, ASB13, ASIP, ASTN1, ATG10, ATP11A, ATP9A, ATXN7, AURKC, B3GNT6, BAHCC1, BAIAP2L1, BAIAP2L2, BAIAP3, BANP, BCL11A, BCL11B, BEGAIN, BEND7, BICD2, BOD1L2, BOLL, BOP1, BTG2, C1QTNF9, C1orf52, C20orf96, C3, C5orf63, CABLES1, CACFD1, CACNA1A, CACNA2D4, CACNG2, CADM4, CAMTA1, CARD9, CASP9, CCDC152, CCDC33, CCDC85C, CCKBR, CCL3, CCNP, CCNYL1, CCR8, CCS, CD177, CD1A, CDC42BPA, CDH13, CDH15, CDH5, CDHR1, CDK11B, CDK13, CDKAL1, CECR2, CELF5, CELSR1, CEP170B, CEP68, CERS3, CERS5, CES1, CFAP251, CFAP46, CHLSN, CHST11, CIZ1, CLBA1, CLDN3, CNDP2, CNKSR1, CNNM2, CNTN4, COL1A1, COL9A3, COLEC11, COLQ, CPLX2, CPNE2, CPT1C, CR1, CR1L, CRAMP1, CRB2, CRTC1, CSMD3, CTBP2, CYB561, CYFIP2, CYP2E1, CYP4F11, CYP4V2, CYSRT1, DCAKD, DCDC2C, DCUN1D2, DDO, DDX43, DEF8, DENND2B, DGKZ, DIDO1, DIP2C, DISP3, DLG4, DLGAP1, DLGAP2, DLL3, DNAH5, DNAJB13, DNAJC15, DNHD1, DOCK9, DOK7, DPP10, DPP6, DPYSL2, DRD4, DTL, DUSP22, DUSP3, ECHDC3, EFCAB13, EGFL7, EGFR, EIF2AK4, EIF3G, EIF4E3, EIF4EBP1, EOMES, ERC1, ERGIC1, ERICH1, ERV3-1, ESYT2, ETV5, EXOC3, FAAH, FAAP20, FAHD1, FAM20C, FAM8A1, FANCD2OS, FBLN7, FBRSL1, FGF12, FMN2, FN3K, FOXO6, FOXR1, FXYD6, GAB4, GABRB3, GALNS, GALNT18, GALNT2, GCSAML, GDAP2, GET4, GFM2, GFPT2, GGN, GJA1, GJA3, GLDN, GLT1D1, GLUD1, GNAS, GOLGA3, GPLD1, GPR35, GRB10, GRID1, GRIK4, GRIN3A, GSDMD, GSTM5, HCK, HCN2, HDAC4, HERC3, HFE, HLA-B, HLA-DPB1, HLA-DQB2, HLA-DRB1, HM13, HOOK2, HOPX, HS3ST3A1, HS6ST3, HSF1, HYAL1, ICAM5, IGSF10, IGSF9B, IL4I1, INPP5A, IQGAP2, ITGB5, ITPR2, IZUMO2, JAK2, JPH3, KASH5, KCNA6, KCNE1, KCNIP3, KCNK15, KCNQ1, KCNT1, KDM4C, KIAA0319, KIF25, KIF26A, KIF26B, KLF1, KLHL35, KLHL6, KLK15, KLK9, KNTC1, KRT27, KRTAP19-3, KRTAP2-3, LACTBL1, LATS2, LBX2, LDHAL6A, LDHC, LDHD, LDLRAD4, LGALS3, LHFPL2, LHX3, LHX9, LIPT1, LMF1, LMNB2, LMTK3, LONRF2, LPIN1, LRRC27, LTB4R2, LUZP1, LY6K, MAD1L1, MADCAM1, MAG, MALRD1, MAML2, MAN2B1, MAPK8IP2, MCC, MEGF6, MEIKIN, MELTF, METAP2, MGMT, MICAL2, MICB, MIER1, MIMS1, MMP17, MOBP, MPND, MPST, MRM3, MRNIP, MRPL28, MRPL41, MRPS18A, MSLN, MTCL3, MTLN, MTNR1B, MUC2, MUC22, MUC4, MX2, MYBPC2, MYCBPAP, MYL5, MYO15A, MYO1D, MYOM2, MYT1L, NADSYN1, NAPRT, NAPSA, NBPF8, NCK2, NDNF, NDUFA6, NEDD4L, NFATC1, NKAIN3, NLRP14, NLRP2, NMB, NPDC1, NPHP4, NUDT12, NUDT9, NUP210L, NXN, OCSTAMP, OPCML, OPN5, OR12D2, OR2L13, OR4K14, ORMDL3, OSBP2, OVOL1, OVOL2, P3H2, PACSIN1, PADI3, PALLD, PANX2, PAX8, PCDHB11, PCDHB3, PCSK9, PDE6B, PDE9A, PDZD7, PEMT, PF4, PFKP, PGAM2, PGAP6, PGBD5, PGLYRP1, PGLYRP2, PI16, PIGQ, PIWIL1, PIWIL2, PKP3, PLCH2, PLEC, PLEKHG6, PLEKHM2, PLIN3, PLK5, PLOD2, PLPP2, PLPPR3, PM20D1, PNLIPRP2, PNPLA7, POLK, POTEF, POU6F2, PPP1R15A, PPP6R2, PRB2, PRDM15, PRDM16, PRDX3, PRIMPOL, PRKAR1B, PRKG2, PRKN, PRMT8, PRR19, PRR36, PRSS21, PRSS41, PRTN3, PRX, PSCA, PSMB9, PTCHD3, PTGDR2, PTGFR, PTPN12, PTPRN2, R3HCC1L, RAET1G, RARB, RASA3, RASGEF1C, RBAK-RBAKDN, RBM46, REEP3, REXO1, RFPL2, RGL1, RGMB, RGS12, RGS14, RIMS1, RIN3, RMI2, RNF168, RNF213, RNF39, RP1, RPH3AL, RPTOR, RRP15, RSRC2, RTKN, RYR1, S100A13, SARDH, SCD, SCNN1D, SDK1, SDS, SERPINB5, SERPINB6, SERPINE2, SFMBT1, SHCBP1L, SIM2, SIPA1, SKIC3, SLC12A7, SLC15A4, SLC19A3, SLC22A11, SLC25A44, SLC35F3, SLC39A4, SLC43A2, SLC45A4, SLC49A3, SLC4A8, SLC6A1, SLC6A12, SLC9A1, SLC9A3, SLC9D1, SLFN12, SMC1B, SMOC2, SMYD3, SNCAIP, SNED1, SNRNP27, SNRPN, SNTB1, SNTG2, SPATC1L, SPIB, SPMAP1, SPMIP2, SPON1, SPRR2F, SPTBN4, SRGAP1, SRPRB, SRRM4, SSUH2, STMN1, STON1-GTF2A1L, SUN1, SYCP2L, SYT1, TAAR5, TACR3, TAF4, TAFA5, TAP2, TBC1D1, TBC1D14, TBCD, TC2N, TDG, TDRD12, TENM4, TESMIN, TEX29, TH, TIMM8B, TLE3, TLR1, TLR2, TMED3, TMEM175, TMEM63C, TNR, TNXB, TONSL, TOP1MT, TOR4A, TP53I13, TP63, TPO, TPPP, TRABD, TRAPPC9, TRIM62, TRPC6, TRPM1, TRUB2, TSBP1, TSKS, TSPAN14, TSTD1, TTC23, TYRO3, TYW3, UBAP2L, UBL5, UGT2B15, UHMK1, UNC13A, UNC93B1, UPF2, VIPR2, VPS26C, VPS37B, VWA7, WBP2NL, WDR27, WDR37, WDR86, WDR90, WDR97, WDSUB1, WFDC3, XPNPEP1, XXYLT1, XYLT1, YBEY, YBX2, YWHAG, ZAN, ZAP70, ZFP41, ZFYVE19, ZFYVE28, ZKSCAN1, ZNF232, ZNF248, ZNF251, ZNF331, ZNF33B, ZNF423, ZNF525, ZNF561, ZNF568, ZNF681, ZNF714, ZNF718, ZNF787, ZNG1A, ZSCAN12, ZSWIM9

Column: 13059_2017_1374_MOESM2_ESM.xlsx-Table_S1-Assoc_Gene
Caption: Clearly, h**2**  Supplementary tables. (XLSX 808 kb)
Genes (857): A4GALT, AARS2, ABCA13, ABCC11, ABCC5, ABR, ACADM, ACAT2, ACBD5, ACSM6, ACTL10, ACTL9, ACTN3, ACVR1C, ADAMTS12, ADAMTS16, ADAMTS17, ADAMTS2, ADAP1, ADARB2, ADCY9, ADGRA3, ADGRB1, ADGRB3, ADGRD1, ADGRG7, ADGRL3, ADNP2, AFAP1, AGAP1, AGBL4, AGO2, AGPAT4, AHRR, AIFM2, AIRIM, AKAP13, AKAP7, AKR1C1, AKR1C2, AKR1E2, AKR7L, ALDH1A2, ALG1L2, ALLC, ALPG, AMDHD2, AMOTL1, AMPD3, AMZ1, ANKDD1B, ANKMY1, ANKRD2, ANKRD30A, ANKRD30B, ANKRD33, ANO1, AP2A2, APC2, APOBEC4, APOL6, AQP11, AQP12B, ARHGAP45, ARHGEF10, ARHGEF10L, ARID1B, ARL14EP, ARL4A, ARPC4-TTLL3, ARRDC2, ASB13, ASIP, ASTN1, ATF7IP, ATG10, ATG5, ATP11A, ATP2B2, ATP5F1B, ATP6V0D2, ATP9A, ATXN7, AURKC, B3GNT3, B3GNT6, BAHCC1, BAIAP2L2, BAIAP3, BANP, BARHL2, BCAS4, BCL11A, BCL11B, BEGAIN, BEND7, BICD2, BOD1L2, BOLL, BOP1, BPIFA2, BRI3, BTG2, BTNL2, C1QTNF9, C1orf141, C1orf35, C1orf52, C20orf96, C2orf69, C3, C5orf58, C5orf63, C8orf82, CABLES1, CACFD1, CACNA1A, CACNA2D4, CACNG2, CADM4, CAMTA1, CASP9, CBR1, CCDC144A, CCDC152, CCDC172, CCDC33, CCDC66, CCDC85C, CCDC86, CCKBR, CCL3, CCNP, CCNYL1, CCR8, CCS, CCZ1, CD177, CD180, CD1A, CD8A, CDC42BPA, CDH13, CDH15, CDH5, CDHR1, CDK11B, CDK13, CDKAL1, CECR2, CELF5, CELSR1, CEP170B, CEP68, CERS3, CERS5, CES1, CFAP251, CFAP46, CHORDC1, CHP2, CHRNE, CHST11, CHSY1, CIDEB, CILP2, CIZ1, CLBA1, CLDN3, CNDP2, CNKSR1, CNNM2, CNTN4, COL1A1, COL9A3, COLEC11, COLQ, COPG2, COPS9, COQ3, COX10, COX19, COX7A2, CPLX2, CPNE2, CPT1C, CR1, CR1L, CRAMP1, CRB2, CREG1, CREM, CRTC1, CRYZ, CSMD3, CTBP2, CYB561, CYB5R3, CYFIP2, CYP2E1, CYP4F11, CYP4V2, CYREN, CYSRT1, DAXX, DAZL, DCAKD, DCDC2C, DCUN1D2, DDAH2, DDO, DDX43, DECR2, DEF8, DENND2B, DGAT1, DGKZ, DIDO1, DIP2C, DISP3, DLG4, DLGAP1, DLGAP2, DLL3, DNAH5, DNAJB13, DNAJC15, DNAJC17, DNHD1, DNLZ, DOCK9, DOK7, DPP10, DPP6, DPP7, DPPA5, DPYSL2, DRC7, DRD4, DSG1, DUSP22, DUSP3, DYNC1LI1, ECHDC3, EFCAB12, EFCAB13, EFHB, EGFR, EIF2AK4, EIF4E3, EIF4EBP1, ELMOD1, ELOA2, EMC4, ENOSF1, EOMES, EPS8L1, ERC1, ERGIC1, ERICH1, ERV3-1, ESD, ESYT2, ESYT3, ETV5, EXOC1, EXOC3, EXOSC9, EYA3, FAAH, FAAP20, FABP3, FAHD1, FAM20C, FAM8A1, FANCD2OS, FBLN7, FBRSL1, FBXO47, FERMT1, FEZ2, FGF12, FGFRL1, FLG2, FMN2, FOXD4L1, FOXO6, FOXR1, FRG2B, FXYD6, GAB4, GABRB3, GALNS, GALNT18, GALNT2, GALNT6, GALR1, GAPDHS, GCSAML, GDAP2, GET4, GFPT2, GGN, GJA1, GJA3, GLDN, GLT1D1, GLUD1, GLYATL2, GNAI1, GNAS, GOLGA3, GOLPH3L, GPATCH2L, GPLD1, GPR146, GPR35, GRB10, GRID1, GRIFIN, GRIK4, GRIN3A, GSDMD, GSTM5, GTF2A1L, HAPLN1, HCK, HCN2, HDAC4, HEXIM1, HFE, HLA-DMA, HLA-DPA1, HLA-DQB1, HLA-DQB2, HLA-DRB1, HLA-DRB5, HLA-F, HOOK2, HOPX, HOXB6, HS3ST2, HS3ST3A1, HS6ST3, HSPA6, HTATIP2, HUS1, HYAL1, ICAM5, IFNGR2, IGSF10, IGSF9B, IL18R1, IL4I1, IMMT, INPP5A, INTS7, IQGAP2, ITGB5, ITPR2, IZUMO2, JAK2, JPH3, KASH5, KCNA6, KCNE1, KCNIP3, KCNT1, KDM4C, KHDC3L, KIAA0319, KIF25, KIF26A, KIF26B, KLC1, KLF1, KLHL35, KLHL6, KLK15, KLK8, KNDC1, KNTC1, KRT27, KRTAP19-3, KRTAP2-3, LACTBL1, LANCL2, LASP1, LATS2, LBX2, LCE1C, LCLAT1, LDHAL6A, LDHC, LDHD, LDLRAD4, LEPROT, LGALS3, LHFPL2, LHX3, LHX8, LHX9, LIPT1, LMF1, LMTK3, LONRF2, LOXL3, LPIN1, LRRC27, LTB4R, LUZP1, LY6G5C, LY6K, LYRM2, LYZL1, MACROH2A2, MAD1L1, MADCAM1, MAG, MALRD1, MAML2, MAN2B1, MAPK8IP2, MCC, MCF2L2, MCTS2, MED16, MEGF6, MEIKIN, MELTF, METAP2, METTL21C, MGMT, MICAL2, MICB, MIER1, MIMS1, MLPH, MMP17, MOBP, MPND, MPST, MRGPRX3, MRI1, MRM3, MRNIP, MRPL15, MRPL28, MRPL41, MRPS18A, MSX1, MTCL3, MTLN, MTNR1B, MTOR, MUC2, MUC22, MUC4, MUC5B, MUCL1, MX2, MYBPC2, MYCBPAP, MYL5, MYO15A, MYO1D, MYOM2, MYT1L, NAA15, NADSYN1, NAP1L5, NAPRT, NAPSA, NBPF1, NBPF8, NCAM1, NCK2, NCLN, NDNF, NDUFA6, NDUFAF1, NEDD4L, NFATC1, NKAIN3, NLRP14, NLRP2, NMB, NMUR1, NOL10, NOX5, NPDC1, NPHP4, NSA2, NSMF, NUBP1, NUDT12, NUDT9, NUP210L, NUP58, NXN, OBI1, OCSTAMP, OPCML, OPN5, OR10C1, OR12D2, OR2L13, OR2T10, OR2T11, OR4A15, OR4K14, OR51A2, ORMDL3, OSBP2, OVOL1, OVOL2, OXGR1, P2RY11, P3H2, PABPC3, PACSIN1, PADI3, PALLD, PANX2, PARD6G, PAX8, PCDHA2, PCDHA4, PCDHA5, PCDHA8, PCDHA9, PCDHB11, PCDHB3, PCDHGA11, PCDHGA4, PCDHGB3, PCDHGB7, PCSK9, PCYOX1, PDE11A, PDE6B, PDE9A, PDZD7, PEAK3, PEMT, PENK, PF4, PFKP, PGAM2, PGBD5, PGLYRP1, PGLYRP2, PI16, PIGQ, PIWIL1, PIWIL2, PKP3, PLCH2, PLD4, PLEC, PLEKHG6, PLIN3, PLK5, PLOD2, PLPP2, PM20D1, PMF1-BGLAP, PNLIPRP2, PNPLA7, POLK, PON1, POTEF, POU6F2, PPP1R11, PPP1R15A, PPP4R2, PPP6R2, PRB2, PRDM15, PRDM16, PRDM7, PRDM9, PRDX3, PRELID3B, PRG2, PRH2, PRIMPOL, PRKAR1B, PRKG2, PRKN, PRMT8, PRR15, PRR19, PRR23C, PRR23E, PRR36, PRSS21, PRSS23, PRSS41, PRSS50, PRTN3, PRX, PSCA, PSMB9, PSMG3, PTCHD3, PTGFR, PTPN12, PTPRN2, PWP1, R3HCC1L, RAB19, RAB1B, RAET1G, RANBP17, RARB, RASA3, RASGEF1B, RASGEF1C, RBM46, RDH13, REEP3, RFPL2, RGMB, RGPD8, RGS12, RGS14, RIMS1, RIMS4, RIN3, RMI2, RNF168, RNF213, RNF215, RP1, RPH3AL, RPTOR, RRP15, RSPH10B, RSRC2, RTKN, RYR1, S100A13, S100A14, SARDH, SCARB1, SCD, SCNN1D, SDK1, SDS, SELENOK, SERPINB5, SERPINB6, SERPINB9, SERPINE2, SETDB1, SFMBT1, SH3BP1, SHCBP1L, SHMT2, SIGLECL1, SIM2, SIT1, SKIC3, SLC12A7, SLC13A4, SLC15A4, SLC16A8, SLC19A3, SLC22A11, SLC25A17, SLC25A34, SLC25A44, SLC2A5, SLC35E2B, SLC35F3, SLC37A2, SLC39A4, SLC39A9, SLC43A2, SLC45A4, SLC49A3, SLC6A1, SLC6A12, SLC9A1, SLC9A3, SLC9D1, SLFN12, SMC1B, SMN1, SMOC2, SMTNL2, SMYD3, SNAI3, SNCAIP, SNED1, SNRNP27, SNRPN, SNTB1, SNTG2, SNX1, SNX18, SOWAHB, SPATA31C1, SPATC1L, SPIB, SPMAP1, SPMIP2, SPON1, SPRR2F, SPTBN4, SRD5A2, SRGAP1, SRPRB, SRRM4, SSTR5, SSUH2, STC1, STRADA, SUN1, SUPT5H, SYCP2L, SYT1, TAAR5, TACR3, TAF4, TAFA5, TAP2, TAS1R3, TBC1D1, TBC1D14, TBC1D4, TBCD, TC2N, TDG, TDRD12, TEKT4, TENM4, TESMIN, TEX2, TEX29, TH, THRSP, TIMM13, TIMM8B, TLE3, TLR1, TLR2, TM9SF2, TMED3, TMEM132D, TMEM14C, TMEM151B, TMEM175, TMEM201, TMEM63C, TNFRSF6B, TNR, TNXB, TOP1MT, TOR4A, TP53I13, TP63, TPM1, TPO, TPPP, TRABD, TRAPPC9, TRIM14, TRIM21, TRIM31, TRIM61, TRIM62, TRPC6, TRPM1, TRUB2, TSBP1, TSKS, TSPAN14, TSTD1, TTC23, TUBB8, TUBGCP2, TUBGCP5, TYRO3, UBAP2L, UBL5, UBR7, UGT2B15, UHMK1, UNC13A, UNC93B1, UNCX, UPF2, UQCC1, USP6, VAMP2, VIPR2, VPS26C, VPS37B, VWA1, VWDE, WBP2NL, WDR27, WDR37, WDR45B, WDR86, WDR90, WDR97, WDSUB1, WFDC3, XKR5, XPNPEP1, XXYLT1, XYLT1, YBEY, YBX2, YWHAG, ZAN, ZAP70, ZBTB16, ZDHHC13, ZDHHC4, ZFP37, ZFP41, ZFP57, ZFR2, ZFYVE28, ZKSCAN1, ZNF117, ZNF234, ZNF248, ZNF251, ZNF266, ZNF331, ZNF33A, ZNF33B, ZNF419, ZNF423, ZNF468, ZNF492, ZNF525, ZNF561, ZNF568, ZNF665, ZNF681, ZNF696, ZNF714, ZNF718, ZNF772, ZNF773, ZNF787, ZNF813, ZNF816-ZNF321P, ZNG1A, ZSCAN12, ZSWIM9

Column: 13059_2017_1374_MOESM2_ESM.xlsx-Table_S2-Gene
Caption: Clearly, h**2**  Supplementary tables. (XLSX 808 kb)
Genes (9): CABLES1, DUSP22, HLA-DQB2, LEPR, OR2L13, PRDM9, RYR1, WDSUB1, ZNF714

Column: 13059_2017_1374_MOESM2_ESM.xlsx-Table_S3-Gene
Caption: Clearly, h**2**  Supplementary tables. (XLSX 808 kb)
Genes (8): ERICH1, FAAP20, KCNE1, KLHL35, LDHC, PF4, PM20D1, SRPRB

Column: 13059_2017_1374_MOESM2_ESM.xlsx-Table_S4-GS1_Symbol
Caption: Clearly, h**2**  Supplementary tables. (XLSX 808 kb)
Genes (507): A2M, ABCA10, ABCA6, ABR, ACKR3, ACSL5, ACVRL1, ADA2, ADGRF1, ADGRG1, ADH1C, ADORA2A, AFF3, AGAP2, AHCYL1, AHNAK, ALOX5AP, AMBRA1, AMDHD2, ANKRD13D, ANKRD63, ANXA2R, AOAH, APOBEC3A_B, APOD, ARAP1, ARHGAP15, ARHGAP24, ARHGAP25, ARHGDIB, ARL6IP5, ASB4, ASCL4, ASPA, ATP11B, ATP13A5, AVIL, B2M, B4GALNT2, BATF, BIN2, BPI, BTLA, C10orf105, C11orf21, C16orf54, C1S, C2, C4BPA, C5AR2, CAMKK1, CASS4, CAST, CAVIN3, CCDC102B, CCDC33, CCDC92, CCL2, CCL25, CCM2, CCN4, CCR2, CCR3, CD200, CD22, CD247, CD28, CD300LB, CD300LF, CD34, CD36, CD37, CD5, CD6, CD69, CD7, CD86, CDC25B, CDC42EP3, CDC42SE2, CDH9, CDK1, CEBPE, CEP350, CETP, CFAP73, CHI3L1, CHRNA6, CLEC12A, CLEC1A, CLMP, CNDP2, CNOT12, CNR2, CNTNAP4, CNTROB, COL3A1, COL5A2, CPT2, CRYBG3, CRYGD, CST7, CTSK, CTSZ, CXCR1, CYP1B1, CYTIP, DAB2, DAB2IP, DACT1, DAPP1, DCAF4L1, DDAH2, DDR2, DEFA4, DEGS1, DENND2D, DGKD, DGKZ, DLX4, DMRT2, DNAI2, DNHD1, DNMT3A, DNMT3L, DOCK8, DOK2, DORIP1, DPY19L1, DRC11, DUSP1, EBF3, ECT2, EFS, EGFLAM, EIF3G, ELF1, ELK4, ELMO1, ENO4, EPAS1, ERP29, ERVFRD-1, ESRP2, ESRRB, ETS1, EVI2A, EVL, EXTL3, FABP4, FAM124A, FAM219A, FAM220A, FANCE, FAP, FAR2, FCHO1, FFAR2, FILIP1, FMO2, FNBP1, FOXI1, FOXP1, FOXP2, FRAS1, FRRS1, FSD1, FYB1, FZD10, GABPA, GCSAML, GDPD4, GJC2, GORASP2, GPAM, GPR137B, GPR37L1, GPR85, GPSM3, GPX5, GRAP2, GRHL2, GRM6, GRTP1, GSC, GTF2B, GUCY2D, HCAR1, HDC, HELZ2, HLA-E, HOXA5, HOXA7, HOXC4, HOXC6, HOXD10, HOXD3, HOXD4, HOXD9, HPCA, HPF1, HPGDS, HPN, HPS4, HYAL1, HYAL2, ICAM3, ID3, IFI27, IFITM1, IFNG, IGFBP5, IKZF1, IL2RA, IL6ST, IL7, IQCN, IRAG1, IRAG2, IRF5, IRX3, IRX5, ITGA2B, ITGB5, ITGBL1, ITPKA, JDP2, JMJD7-PLA2G4B, KCP, KIAA0513, KIAA0930, KIAA1217, KLF5, KLHDC8A, KLHL31, KLHL33, LCT, LGALS2, LIAT1, LIF, LIMCH1, LIMS2, LMNA, LMO2, LMO4, LNPEP, LRPAP1, LRRC27, LRRFIP1, LRRN3, LSP1, LXN, LY96, LYL1, LYPD8, MAB21L2, MACC1, MACF1, MACIR, MAMDC2, MAMSTR, MAP1LC3B2, MAP3K13, MCF2L, MEDAG, MEIS2, MGAM2, MGAT1, MGAT4A, MGAT4B, MGAT4C, MLC1, MLNR, MOB2, MOB3A, MPC1, MS4A4A, MSX1, MTMR11, MTUS1, MYADM, MYBPC3, MYLK4, MYO1G, NAV1, NBEA, NCALD, NCKAP1L, NDRG1, NEDD9, NELL2, NET1, NFIA, NFIL3, NHSL1, NLRP12, NME6, NNAT, NNMT, NOTCH3, NPR3, NR2F2, NR3C1, NRP1, NSRP1, NT5C3A, NUMB, NUPR1, OAS1, OAT, OCLN, OGFOD3, OLFM4, OLFML2B, OR7C1, OSM, OXT, P2RY12, PALM2AKAP2, PARD3B, PDE1B, PER3, PGAM1, PGBD3, PGCKA1, PHC3, PHKG1, PIK3CG, PITX2, PKD2L1, PLAAT5, PLAC8, PLCB2, PLEKHG7, PLSCR4, PNKD, PPT2, PRCD, PRG4, PROSER2, PRR5L, PSPH, PSTPIP1, PTBP2, PTGIS, PTK2, PTP4A1, PTPN22, PTPN6, PTPN7, PTPRC, PTPRQ, PXN, RAB27A, RAB30, RAB32, RAD23A, RALA, RALGDS, RAP1GAP2, RAPGEF2, RARA, RARG, RASD1, RASSF5, RBM47, RBMS1, RBMS2, REG3G, RFFL, RGS1, RGS22, RHOB, RHOF, RIN2, RIPOR2, RNASEH2C, RNF149, RPL24, RPN2, RPS6KA1, RUFY3, RUNX1, RUNX3, S100A10, S100A3, S1PR4, SCGB2A2, SEC22A, SEL1L, SELENBP1, SERPING1, SERTAD4, SH2D3C, SH3D19, SIRAL2, SIX5, SKAP2, SLA, SLC10A6, SLC13A3, SLC44A2, SLC46A3, SLC8A1, SLIT2, SMAD3, SMAD7, SMG6, SNRPB2, SNRPF, SNX29, SNX33, SOCS5, SOD3, SORBS2, SOX5, SP9, SPARCL1, SPATC1, SPATS2, SPINT2, SPN, SPRY1, SRRM1, SRSF7, SSH1, STC2, STK10, STK16, STOM, STX1A, SULT1B1, SUMO3, SWSAP1, SYNE1, SYNJ2, SYT11, SYTL2, TACC2, TAGAP, TBC1D10C, TBX3, TBX4, TCN1, TESMIN, TESPA1, TFAP2E, TFB1M, TGFB3, TGFBR3, THBS1, THSD7A, TIPE2, TMC6, TMEM100, TMEM190, TMEM204, TMEM263, TNFAIP2, TNFRSF9, TNFSF14, TNFSF8, TNNI2, TNRC6B, TNS2, TRAF1, TRIM2, TRIM9, TRPA1, TRPC1, TRPM3, TRPM8, TSHZ1, TSKU, TSPAN1, TSSK3, TTC23, TUBA1A, TVP23A, TXNDC17, UNC13B, UNKL, UPP1, USP24, UTP25, VCAM1, VENTX, VIRMA, VNN1, VSTM1, WBP1L, WWP2, WWTR1, ZBTB20, ZC3HC1, ZCCHC8, ZDBF2, ZFHX3, ZNF106, ZNF366, ZNF385D, ZNF414, ZNF436, ZNF710, ZNF718, ZSCAN31, ZYG11A

Column: 13059_2017_1374_MOESM2_ESM.xlsx-Table_S4-GS2_Symbol
Caption: Clearly, h**2**  Supplementary tables. (XLSX 808 kb)
Genes (42): ACTA2, APOBEC3A, ATP6V1G2, C1QTNF7, CCT6A, CHMP4B, DNAI1, FAM229A, FOXP1, GLB1L, GON4L, HAND2, HEXD, HOXB5, HOXD4, IZUMO4, JMJD7, KCNC4, KIAA0753, LRRC28, MAB21L1, MROH8, PBX2, PDCD4, PIK3R3, PPP1CA, PRRT1, PTPRD, RNF170, SPON2, SQSTM1, SUCLG2, TM4SF1, TMC8, TMEM116, TMIGD2, TMX3, TNFAIP8L2-SCNM1, TRAPPC1, TSPAN32, ZBTB12, ZNF664

Column: 13059_2017_1374_MOESM2_ESM.xlsx-Table_S4-GE1_Symbol
Caption: Clearly, h**2**  Supplementary tables. (XLSX 808 kb)
Genes (221): ABCA5, ABCB6, ABHD4, ADAM7, ADRA1D, AGAP3, AGRN, AGXT, ANK2, ANKRD63, ANXA2R, APBB1IP, ARNT, ARSJ, ASCL4, ATP1B2, ATP6V0C, ATP6V1G2, BDKRB1, BLCAP, BPTF, BTG1, C10orf105, C1QTNF4, CALR, CAVIN3, CBX8, CCDC88A, CD22, CD58, CD7, CDC5L, CDH12, CEBPE, CFHR5, CLN8, CLSTN1, CNTNAP2, COL1A1, CRABP1, CTBP1, CTDSP2, CXXC5, CYGB, DDAH2, DEDD2, DEGS2, DLX4, DMPK, DMRT1, DTWD1, DUSP1, EDNRB, EEF1AKMT2, EFNB2, EGFLAM, EPDR1, FABP4, FAM229A, FAM81A, FFAR2, FGR, FIGNL2, FLT1, FOSB, FOXC2, FSCN1, FZD10, FZD8, GAS2L1, GJC2, GNPTG, GPSM3, GRK2, GSC, GUK1, HAND1, HAS1, HLA-E, HLCS, HMGA2, HOXA5, HOXA6, HOXB5, HOXB6, HOXC11, HOXC4, HOXD10, HOXD3, HOXD4, HOXD8, HOXD9, ICAM5, ICOS, ID3, IFITM1, IGFL3, IGSF10, IL31RA, IPMK, IPO9, IQCE, IRX3, IRX5, KANK2, KAT5, KAZN, KMT2C, LAMA4, LIAT1, LRCOL1, LRRC25, LSP1, LYPD8, LYSMD1, MAB21L2, MAGI1, MAP1B, MAP3K7CL, MAPKBP1, MCL1, MCM6, METAP1D, METTL21C, MINDY1, MINDY2, MRPL33, MSX1, MTUS2, MYO1G, NFIB, NIPAL1, NLRP3, NOC4L, NR2F1, NR4A2, NR5A1, NRG2, NUPR1, NYAP1, OR13A1, OR7C1, OSBP, OXT, PCDHA1, PDE4B, PDGFC, PHLPP1, PIAS1, PIGR, PITX2, PKIG, PLEKHA8, PLEKHG6, PLEKHO1, POU2AF2, PPP1R11, PPP2R3A, PPP2R5C, PPP3CC, PRDM8, PRKRIP1, PSD2, RASAL3, RASD1, REG3G, RERE, RFX2, RHOB, RRBP1, RTN4R, S100A3, S1PR4, SALL1, SCN1B, SELENOW, SEMA6C, SGK1, SHOX2, SKIDA1, SLC71A1, SNX20, SOX9, SPI1, SPRY1, STC2, STOX2, STX11, SWSAP1, SYNPO2, SYT8, TBX1, TEAD2, TESMIN, THNSL1, TINAGL1, TK1, TMEM190, TP53RK, TRMT1, TTC22, TUBA1A, TUBA4A, TUBD1, TUSC2, TYK2, VAMP3, VMP1, VPS35L, WIPI2, YWHAB, YWHAG, ZBTB12, ZBTB7B, ZFP36L1, ZKSCAN1, ZNF143, ZNF503, ZNF703, ZNF750, ZYX
